Paper: PMC6579719
Source: Rummagene, which extracts columns of genes from supplementary tables. Genes are given as human symbols even where the study used another organism, and not in the table's order.

Column: nihms-1521473.nxml--Gene
Caption: recommended 17 additional genes including newly published genes for a total of 40 genes (**Table 1**)  Phenotypic Evaluation for polyposis and/or colorectal cancer for syndromic and non-syndromic genes found on clinically available testing panelsAPCATMAXIN2BLMBMPR1ACHEK2ENGEPCAMGALNT12GREM1MLH1MLH3MSH2MSH6MUTYHPALB2PMS1PMS2POLD1POLEPTENSMAD4STK11
Genes (23): MSH2, PTEN, GREM1, EPCAM, PMS1, BLM, SMAD4, MSH6, ATM, MLH3, MLH1, MUTYH, POLD1, POLE, BMPR1A, APC, PMS2, STK11, PALB2, GALNT12, CHEK2, ENG, AXIN2

Column: NIHMS1521473-supplement-Supplementary__Table_S1.docx-0-Gene
Caption: additional genes including newly published genes for a total of 40 genes (Table 1, **Table S1**)
Genes (17): PTPRJ, BUB3, MSH3, FAN1, CTNNA1, BARD1, NTHL1, NFKBIZ, EXO1, CDKN1B, SEMA4A, RPS20, XRCC4, RNF43, EPHX1, SMARCA4, BUB1
